Paper: PMC12645502
Source: Rummagene, which extracts columns of genes from supplementary tables. Genes are given as human symbols even where the study used another organism, and not in the table's order.

Column: HEM3-9-e70269-s001.pdf-0-CountNRAS_KRAS
Genes (62): CEBPA, CSF3R, KMT2A, CCND3, WT1, RUNX1, CTCF, SETD2, ASXL1, GATA2, RB1, SUZ12, BCORL1, DNMT3A, NT5C2, CRLF2, U2AF1, CBL, UBA2, PTPN11, SMC3, SETBP1, LEF1, FBXW7, IDH2, DNM2, PIK3R1, GATA3, EZH2, NF1, NOTCH1, PHF6, USH2A, EP300, USP7, BCOR, NPM1, GATA1, JAK2, ATRX, IKZF1, CDKN2A, BRAF, KMT2D, TET2, STAG2, ETV6, KIT, PTEN, JAK3, BCL11B, IDH1, IL7R, JAK1, FLT3, RAD21, SH2B3, KMT2C, MSH2, KDM6A, PAX5, NSD2

Column: HEM3-9-e70269-s001.pdf-1-CountNRAS_KRAS
Genes (90): TET2, GATA2, BCL11B, MSH6, PTEN, CDKN2A, MAP2K1, GATA1, NPM1, EED, USH2A, EBF1, ETS1, CTCF, LYL1, CBL, IKZF1, STAG2, ASXL2, UBA2, RTEL1, USP7, ASXL1, LEF1, IL7R, IDH2, KMT2D, SETD2, SMC1A, EPOR, PRPF40B, EP300, KIT, FLT3, KDM6A, SH2B3, KMT2C, NOTCH1, SETBP1, BCORL1, NF1, DDX41, CCND3, CRLF2, PTPN11, SMC3, GATA3, BCOR, JAK2, JAK1, FBXW7, DNM2, KMT2A, PIK3R1, TERT, ABL1, CSF3R, BCL6, PDGFRA, SUZ12, RELN, SRSF2, NSD2, EZH2, ELANE, IKZF3, IDH1, RAD21, NT5C2, ETV6, BRAF, RB1, MYB, RUNX1, SF3B1, ZRSR2, PHF6, JAK3, ATRX, BRINP3, CEBPA, WT1, DNMT3A, RPL10, MSH2, MPL, PRPF8, PAX5, U2AF1, NSD1

Column: HEM3-9-e70269-s005.xlsx-DNA_RNA-DNA_Capture
Genes (118): KMT2A, ATRX, RPL10, CDKN2A, RAD21, CDC25C, PTPN11, CTCF, ETV6, USP7, MSH2, TET2, RTEL1, NSD2, EPOR, ASXL1, IDH2, SF3B1, GATA1, ETNK1, ESR1, ELANE, EP300, PHF6, BRAF, LYL1, MPL, IKZF1, JAK2, FBXW7, GATA3, CBL, NPM1, CEBPA, TLX1, SRSF2, BCL11B, TINF2, PIK3R1, ASXL2, KDM6A, SMC3, ZRSR2, NT5C2, KRAS, CSF1R, PRPF40B, BCORL1, SF1, EZH2, CREBBP, IL7R, STAG2, DDX41, SF3A1, RB1, BCL6, JAK3, SH2B3, IDH1, UBA2, ABL1, DNM2, CCND3, KMT2D, BCOR, KIT, MSH6, STAT3, U2AF2, U2AF1, EED, HRAS, SETBP1, NSD1, SETD2, MAP2K1, PAX5, DOT1L, TCF3, HNRNPK, PDGFRA, ETS1, CRLF2, PRPF8, MYD88, CD79A, TPMT, IKZF3, EBF1, SMC1A, TP53, NOTCH1, BRINP3, ERG, CSF3R, NRAS, JAK1, MYB, DNMT1, PTEN, FLT3, CDKN2B, GATA2, TERT, NF1, RELN, TLX3, WT1, KMT2C, LEF1, RUNX1, CD79B, TAL1, USH2A, CALR, SUZ12, DNMT3A

Column: HEM3-9-e70269-s005.xlsx-DNA_RNA-Fusion_panel
Genes (116): ETV4, FUS, PRKCA, TERT, TCF3, MAML2, MYB, AKT3, PIK3CA, FGFR1, ALK, PLAG1, TAL1, TFEB, TFG, ETV1, CSF1R, ROS1, PRKCB, CREBBP, STAT6, EPOR, PICALM, MYC, NTRK1, MALT1, NUP98, GLIS2, KAT6A, CBFB, FGR, RAF1, RET, EWSR1, NUP214, JAZF1, HMGA2, BRD3, ESRRA, YWHAE, TAF15, VGLL2, SS18, MET, ABL1, MRTFB, TFE3, RSPO2, FGFR2, ERG, ESR1, IL2RB, RUNX1T1, MAST2, PTK2B, NOTCH2, AXL, NCOA2, RSPO3, PRKACA, TLX3, NRG1, MUSK, DNAJB1, PDGFB, CBFA2T3, PAX5, RUNX1, CAMTA1, PKN1, KMT2A, ETV6, PAX8, MEAF6, BRAF, MSMB, MRTFA, CIC, PDGFRA, TMPRSS2, NUTM1, ABL2, NTRK3, CCND1, TCF12, RELA, CCNB3, JAK2, BCL6, DUSP22, MECOM, IL3, TYK2, THADA, ARHGAP26, NUMBL, EGFR, MAST1, TSLP, EPC1, PDGFRB, BCL2, GLI1, USP6, RBM15, IL3RA, INSR, BRD4, NOTCH1, FOXO1, PPARG, NTRK2, RARA, ETV5, FGFR3, BCR

Column: HEM3-9-e70269-s013.xlsx-Supplemental_Table_5_-_SSVs-Gene
Genes (98): SETBP1, CSF3R, SH2B3, BRINP3, ETS1, LEF1, BCL11B, NPM1, USP7, NT5C2, EZH2, ASXL2, KRAS, CREBBP, BCOR, RELN, JAK1, JAK2, PHF6, MAP2K1, SF3B1, RAD21, RB1, TPMT, NRAS, DNM2, DDX41, SMC1A, IDH2, CRLF2, MYB, EBF1, NSD2, WT1, KMT2A, DNMT3A, UBA2, STAG2, ELANE, KDM6A, RUNX1, SUZ12, TERT, CEBPA, CDKN2A, SMC3, IDH1, KIT, EED, MSH2, ERG, EPOR, PAX5, PIK3R1, DOT1L, PRPF40B, IL7R, FLT3, PDGFRA, MPL, LYL1, GATA2, JAK3, KMT2C, BCL6, TET2, FBXW7, NSD1, PRPF8, U2AF1, RPL10, ABL1, KMT2D, MSH6, RTEL1, CBL, PTEN, SETD2, GATA1, CCND3, ATRX, BRAF, NUDT15, NF1, SRSF2, ZRSR2, EP300, CTCF, BCORL1, PTPN11, ETV6, TP53, IKZF3, ASXL1, NOTCH1, GATA3, USH2A, IKZF1

Column: HEM3-9-e70269-s003.xlsx-in-Gene
Genes (39): KRAS, SH2B3, DNM2, BCORL1, SETD2, JAK3, CDKN2A, CEBPA, TP53, MPL, ELANE, JAK1, CBL, RB1, PHF6, RELN, JAK2, ASXL1, PAX5, WT1, ETV6, BCOR, NF1, RTEL1, NOTCH1, KMT2D, RUNX1, IKZF1, NT5C2, DNMT3A, GATA2, CREBBP, MSH6, NRAS, MSH2, CSF3R, PTPN11, BCL11B, FBXW7

Column: HEM3-9-e70269-s004.xlsx-Supplemental_Table_11_-_Clinica-Alteration_2
Genes (46): RAD21, EP300, SETD2, NF1, NPM1, NSD1, CEBPA, SH2B3, JAK2, STAG2, FLT3, TP53, KDM6A, NRAS, JAK1, BCOR, ASXL1, IDH2, KIT, KRAS, IKZF3, IL7R, JAK3, CTCF, PHF6, CREBBP, EPOR, DNMT3A, RUNX1, MPL, RB1, ETV6, CDKN2A, ELANE, ATRX, IDH1, WT1, MSH6, GATA1, KMT2D, GATA2, PTPN11, SRSF2, SUZ12, IKZF1, KMT2A

Column: HEM3-9-e70269-s004.xlsx-Supplemental_Table_11_-_Clinica-Alteration_3
Genes (20): RUNX1, SETD2, KMT2D, NRAS, IDH2, EZH2, FLT3, JAK2, PTPN11, JAK1, CREBBP, GATA2, ASXL1, BCL11B, BCOR, KDM6A, STAG2, KMT2C, IKZF1, TP53
